Paper: PMC5043275
Gene lists read by software from the paper's tables and supplementary files (Rummagene). Names were converted to human gene symbols, whatever the organism studied; row order is not kept.

Column: srep34460.nxml--Associated_gene
Caption: of cartilage and subchondral bone shared 111 DMPs (supplementary Table 7) and 41 DMGs (**Table 4**)  Shared DMGs in iMT/oLT identified in subchondral bone and the site-matched cartilageSymbolAGBL1ALX4ADGRB3LINC00470CLNKCOG2EMX2EMX2OSENPP6EXOC2FAM124BGDF6GSDMCHOXA3HOXB1HOXB2HOXB3HOXD3HOXD8HOXD9IQSEC3IRX1JAKMIP1LMX1BMBPNR2F2PACRGPAX9PCID2PDE4DPEX5LRPTORSLC25A21TBX15TBX3TFAP2ATMEM67TRERF1TRHRUSH2A
Genes (7): EMX2, HOXA3, LMX1B, NKIRAS2, OTX1, TBX15, TBX3

Column: srep34460.nxml--Associated_Gene
Genes (11): EMX2, HOXA3, HOXB2, HOXB3, HOXC4, OTX1, PTPRN2, SIM2, TBX15, TBX3, TBX5

Column: srep34460.nxml--Gene_ID
Genes (32): ADGRB3, AGBL1, ALX4, CHMP1B, CLNK, COG2, EMX2, ENPP6, EXOC2, FAM124B, GDF6, GSDMC, HOXA3, HOXB1, HOXB2, HOXB3, HOXD3, HOXD8, HOXD9, IQSEC3, IRX1, JAKMIP1, LMX1B, MBP, NR2F2, PACRG, PAX9, PCID2, PDE4D, PEX5L, RPTOR, SLC25A21

Column: srep34460.nxml--Symbol
Genes (38): ADGRB3, AGBL1, ALX4, CLNK, COG2, EMX2, ENPP6, EXOC2, FAM124B, GDF6, GSDMC, HOXA3, HOXB1, HOXB2, HOXB3, HOXD3, HOXD8, HOXD9, IQSEC3, IRX1, JAKMIP1, LMX1B, MBP, NR2F2, PACRG, PAX9, PCID2, PDE4D, PEX5L, RPTOR, SLC25A21, TBX15, TBX3, TFAP2A, TMEM67, TRERF1, TRHR, USH2A
